Paper: PMC9010951
Gene lists read by software from the paper's tables and supplementary files (Rummagene). Names were converted to human gene symbols, whatever the organism studied; row order is not kept.

Column: Table6.DOC-0-Transcription_factor
Caption: Click here for additional data file
Genes (33): ESR1, PITX3, MECP2, ETS1, POLR3A, GATA3, HMX3, FOXM1, FOSL1, FOXL2, ZNF274, GABPA, GATA1, KDM5B, RUNX2, RREB1, SPDEF, TP53, REST, EZH2, ZNF524, IRF2, TAL1, IRF1, IRF5, NOTCH1, ZNF143, CREBBP, STAT1, GLI3, GLI1, E2F4, SMAD1
